Gene lists read by software from the paper's tables and supplementary files (Rummagene). Names were converted to human gene symbols, whatever the organism studied; row order is not kept.

Genes (1955): MFAP2 SLC49A4 LAMC1 PHYHIPL CENPM C19orf81 CANT1 PAPSS1 ADCY8 RNF212 CDCA8 PLSCR1 PROM1 SCHIP1 MYD88 NTSR1 KLHDC9 ABI3BP DNAJC5G RGS20 PCBP3 DNAH11 WRAP73 RHPN2 RGS2 COL15A1 RAB36 NCOR2 PIK3R2 CHL1 DYNLT2B ARHGEF19 LHX4 SHH HOXC10 PARD6A ZDHHC23 CYP2D6 PLEKHG5 TP53INP1 FANCA ESYT1 FUNDC2 WDR12 CAMK2B SNN TMCC2 SP9 HCLS1 GLMP KCNJ4 NPY PCDH15 PCSK4 NADK2 SLC7A11 CIB2 RAMP1 TRIM9 PPP1R1A SORBS3 EBF1 KIF5C DPT ARHGEF37 TMEM109 RAB33A GPR37 PLSCR3 PPP1CB COL3A1 COL25A1 MPEG1 LRIG3 EDNRB NUP93 DHX15 NELL1 TMSB15A ZIC4 NHLRC4 ZHX3 DIPK1A KIF20A FAM221A SEMA6D GATA3 COL1A1 CAPN6 XAF1 CYBA TMTC4 PKIA CORO1C ST8SIA4 HOXA10 RPL22L1 PAK5 SERPINE2 NXPE3 SNAI2 OLFM1 ADGRV1 MSI1 PIGX EPHA5 ERAP1 KLHL42 WNT4 CA10 ATP2B2 FAM219A SCD5 EIF4EBP3 LRRN2 ARHGAP18 DUSP9 HES6 EBF4 RASL11B HIBADH TMEM170B POLR1H B4GALNT1 SLC35G2 IRF7 SHANK2 CDC42EP5 RNF182 SERPINB1 CA13 TCOF1 PLAUR CEP152 LRRC49 HAUS7 MACIR FAM131B B4GALT1 CSRNP3 NIM1K MYADM DPP7 PRR16 PSD CAVIN3 SMARCD2 GYG2 SOX21 MOXD1 MACROH2A2 FGF3 COL6A1 SARAF LUM PAQR6 EFHD1 LINGO1 DOCK5 S1PR2 SLC25A29 PDGFB E2F5 POU2AF3 SOX5 FAM187A PIGZ HOXB7 HMGN3 SMIM32 DAAM1 NSMF C1orf94 GALNT11 VCL NAT16 DBNDD2 AHR JAM3 UST CDH6 HTR2C SEPTIN8 IGSF3 CNPY4 TMEM168 CDC42EP3 TUB HIGD1A HOXA2 NKAIN3 STX1A FBXO41 SIPA1L1 MCM3 GADD45G HGFAC CPNE2 VKORC1 SSBP2 CCDC24 AMMECR1 ZNF785 SULF1 HMGCR GPX8 PRICKLE2 DOCK10 RHPN1 HEPACAM COL16A1 POLR3G OAF MBIP SLC29A4 HNRNPA1L3 HOXA4 HAPLN2 SMTN SEMA5B SEC61A2 DUSP8 SYDE1 DPYSL4 PWP2 TRIM67 IGSF11 SGTB HOXA9 DPY19L1 CTDSP1 STAC2 RRM2 SEC11C SMAD6 RASSF2 SRSF12 ABCA3 MAOB RYR2 CENPW CORO2B SLC10A3 DYNLRB2 AMER2 VRK2 DTX1 RGMA TIMP1 PCGF5 SC5D PNPLA3 CABP1 PTPRN2 PCDHGC5 IQGAP3 TCF24 FBLN5 ELN ZNF804A PHACTR3 CYB561 SKAP2 KCNIP1 PCDHGC3 GPC6 OSBPL9 ADGRA3 ROBO2 LAMA5 SLC38A3 EPHB1 AIFM2 COLGALT2 SLC37A3 MSMO1 LAMA4 NLGN4X GYS1 TPRN NDRG2 SNAI1 EPB41L5 ACHE SUN2 TTLL4 DBNDD1 PALD1 COL6A2 SCN4B ZDHHC3 NEUROG2 MFAP4 TMEM271 METRN NPR1 FST LY6H NHSL1 CEBPG KCTD13 TTC9 KCNQ2 DR1 TUBA1A CLIP2 ABCC8 DIPK1C ICAM2 PRICKLE1 IL17RD PDGFRL NKX2-2 NFIB GKAP1 MAPK8IP1 SCARB2 CYP1B1 PPP1R16A COBLL1 PDZD4 PM20D2 BCAT2 ASPN HES4 CBLN1 IMPA2 TOP1MT TRIM54 PEG3 CYP3A5 SLC1A2 KLF5 ZSWIM4 TAMALIN CTSV HLA-DQB1 DLG2 PCDHGA6 CLSPN RAC2 ATP6V0A1 MAPK11 SYNGR1 MIMS2 P2RX2 NRXN3 PCGF1 SYNGR2 GSN LRRC20 DRAXIN ALDH1A3 ARID5B ACVR1 C3orf70 DCLK1 NDRG4 SLFN13 SPTAN1 RBM7 TRIM38 FZD10 GRIK3 NTM C3 TMEM39A MME GRWD1 DCTN4 PDCD4 MGST1 CAMK2N2 CFAP184 PRNP H2AC20 RNF187 SALL2 NHERF1 NTS CD52 IFT88 BTN3A1 LTBP4 TRIM47 RUNDC3A CRACR2B CDC26 CSRP1 GFAP CASP8 IFI30 NDP DTL FBN1 LRP8 INSIG1 SYT4 FKRP LRP4 IL33 CASZ1 DYSF DPP9 DKK3 PSD3 KIAA0408 C15orf61 TMEM38A IPO4 HOXD4 CSMD2 GPRIN1 IL17RB TRANK1 NPDC1 GAS6 BCAR3 DIO3 KCNA6 CPXM1 ABLIM2 AHI1 C19orf25 KCNN2 SCOC SP100 ABAT DENND6B MTM1 KIF26B ZNF219 ST6GALNAC5 HS3ST3A1 RBFOX3 NIBAN1 PPFIBP2 SLC35D1 PALM DYNC2I2 HIGD1B SPINK8 HOXD11 RAB31 CIMAP3 TBX2 YIPF2 MDM2 MAPK8IP2 ANKS1B KAT2B INSYN1 STING1 GPER1 CACNA1D GPSM2 GRIN2A ERP27 APOL4 ADAMTS3 SYCE1 SPACA9 SELENOM C1orf122 LRRC4B EDN1 TLE2 RTN4 SLC25A18 RHBDL3 WIPI1 MCIDAS REC8 FAM174B FEZ1 FKBP10 HOXC12 TACC2 TBX18 SPRN GPRASP1 CELSR1 FAM135B SEPTIN6 RAB40B GPT2 NKD2 ACSF2 RUNX2 CLEC4F PDLIM1 MECOM CBARP DCUN1D4 TMEM68 ACSS2 ACTA2 ABHD12 THRA KANK2 PIK3R3 IFITM3 PAQR8 HOXC11 CLDN1 CCNO PRMT8 TMEM100 GAS7 PNMA8A FGF11 NCOA1 DNASE2 SPA17 SYT17 FAM153A DRC9 TWIST2 GNG4 H2BC12 CTDSP2 GPX4 CETN2 KCND3 MAGT1 SLC5A6 CADM4 MMP25 CNMD PTPN13 PAQR4 DAB2 MAOA LGI1 TP73 HOXD8 CYFIP2 PALS2 IL17D TLL2 ANXA2 PHETA2 SYT12 ENTPD3 ALDH3A2 STUM PAAF1 CNPY1 ASPNAT KLHL25 SPRY4 PRSS12 NCBP2 ZNF207 SORBS1 HES3 SHISA7 GCNT2 TUBB2B CLCN2 ITGA3 APLP1 EVA1C ETNK2 CTSH ZNF697 KCNQ3 RAB6B IGF2BP1 MT3 SLC7A8 IQGAP1 ANPEP SAMHD1 NEK6 CDK5R2 NUDT14 FRRS1L CTDSPL KLF2 SOX9 MYO1C RYR3 APLN SFI1 KCTD1 IFRD2 CFH IQSEC1 KCNH2 C2CD2 SYBU SH3GL3 LYZ ENO2 NODAL RAP2A MUC1 SVIP ADAT1 C8orf82 BEX4 MAP1B PITPNM1 LCA5 STK17B DDAH1 BCAS4 CENPV ADAMTS10 TMEM178B NFKBIZ ARK2C GRB14 SPRY1 MYBL2 NME5 HINT3 HEPH MARK1 HIP1 TGFBR2 SLC25A4 STK33 EPHB4 HMCES GLI1 EFEMP2 FAM167B ZIC2 GBE1 LAMA1 PLEKHA5 GRAMD4 GLIPR1 GABRA5 IQCK COMP NAB2 PFKP ICA1L ZIC5 TINAGL1 GAREM1 SHOX2 DMBX1 ADGRA1 KLF13 PC PCLAF CES3 RNF11 PIERCE1 OLIG1 SPIRE1 HS3ST2 GALR1 AKR1A1 GALNT2 C1RL APOBEC3G SLC41A1 CCS RIMS4 DUS3L MAML2 PITPNA SAV1 OSBP2 STAT6 ZSCAN1 GRID2 RASGRF1 HLF ADI1 HOXB8 NDST3 P4HTM APOBEC3C TM7SF2 L3MBTL3 PLXNB1 CBLN4 SHC1 MAPT NCAM1 RASGEF1A SORCS3 PCDHGC4 SYNPR PCMT1 PLPP4 HIP1R CMPK1 SLC38A1 RASGEF1C FBXL7 BBC3 CERS1 UBTD1 MATCAP2 BYSL NDUFAF6 HOXB2 COL4A5 RAMP3 SHKBP1 ITFG2 ETHE1 CHPT1 MYRIP AQP1 MYH9 PDE4D MXRA5 BTBD19 CHRM3 HOXA5 SOX6 PAX1 TEX9 MTURN SPIN4 ZCCHC12 CD55 NTN1 ZFYVE21 SCRN1 RPS17 CXXC5 SERPINB6 EXT1 CRMP1 SLC4A3 FZD4 ETNPPL SESN2 RAI14 KCNA1 IFITM2 TIMP3 HOXA6 BCAN GIMAP4 ENTPD7 CDH22 CCDC85C MTSS1 GPC1 NREP RFX7 SOX13 GLB1L2 C6orf118 PNMA2 FGFBP3 GPSM3 ADGRB2 NPAS2 PLS3 CDR2 CTF1 TEAD2 FBLIM1 RBM24 ADAT3 PHLDB2 NAV2 ODAD2 SLC47A1 IGFBPL1 WIPF1 GPM6B GJA4 TIAM1 BCL2 GRIA3 ENTREP1 TRIM65 EEF1B2 GPM6A IQGAP2 B3GNT2 GCA GALNTL6 WNK2 CSGALNACT1 MEGF10 B4GALNT4 FAM169A TTYH2 PRR7 KIF3B ITM2C PRTFDC1 PPFIA2 ADCYAP1R1 DDX25 RAB4B COL1A2 SF3B3 PDLIM3 GPX7 LAMB2 HELLS ID3 ZNF487 PFN1 TGFB1I1 KLC1 C9orf72 MAN1A1 WDR83OS WSB2 OLFML1 TNIP2 SVEP1 GOLPH3 GIMAP5 GOLM1 TPGS1 AFDN PPIL6 GNG7 FADS1 SNRPB GCSH EHD2 BEND4 ACOT7 RHOG LMCD1 C1QL4 NET1 GLRX2 RADIL FGL2 DDX10 USP43 PDIA2 SLIT3 C21orf91 GRIN2C CTBS ARSD RAB18 ANXA4 HTRA1 RCN1 ENPP2 RAB3IP PPP2CB SPX CCN3 FURIN RPRML ZSCAN2 PERP PLXNB2 NDUFS6 DGKE SLC4A11 TFAP2E PHF10 MBNL1 GPRC5B FNBP1L SVIL DMD CPLX1 HYDIN PBX2 SEMA7A PODXL2 C1QTNF1 APOL1 LRRN1 CNIH2 SYT3 PTCHD1 PMM2 DNASE1L3 OSBPL1A FMN2 FAP NKX6-2 ATP2A3 TMEM45A CNTFR ASS1 CSMD1 GAD1 NPM1 FRRS1 SEC11A GABARAPL1 NNAT POU3F2 CBX6 SPTBN2 SUSD4 GMPR KISS1R KNDC1 PARVA MLC1 BEND7 DCN FMOD CYB561A3 BEGAIN FAM131A C18orf32 GGT7 COL5A2 ENPP1 AFMID POU2F1 SYT7 DPP10 SLC18B1 KIRREL2 HOXB9 RBFOX2 HAND2 B4GALT6 ZBTB4 CXXC4 DPP6 HOXC8 CHDH PRDM8 CRISPLD2 MASP1 CTNND2 HOXC13 FAM110A TMEM74B FOXP4 BRINP3 ASF1B RTKN FOXF2 CLEC3B NPAS1 RNF38 ABCG2 EPB41L2 TPPP DEPTOR HLTF TMTC2 B4GAT1 TNFAIP8 C1R LIMA1 PAPSS2 SIX4 FLRT1 SEPTIN3 CCDC74A NRG3 CYGB ATP1A2 ZNF292 SORCS2 MAP6 ST3GAL5 EFCAB7 PCCB PIF1 BICC1 FHOD1 SPOCK2 THBS1 BEAN1 BEX1 CLMB HOXC6 TMTC1 TRIP6 ALDH5A1 SULT1A1 MXRA8 KIF3A ZHX1 LFNG CPLX2 ATP1B2 DNAH9 GTF2IRD2B CDC42EP4 GALNT16 GRAMD1C ITGA6 TMEM255A ID4 VGF MRPS24 SALL3 TRIM34 ARL6IP5 NFATC2IP TRIP10 NT5M RGS12 PRR36 MINDY1 SLC25A33 KIAA1549L PCOLCE RABEP2 RAB27A TRPC1 BTG3 SLC25A48 ARHGAP12 EFR3B PLTP SLC4A4 ELAVL3 CHRNE NAGS PCP4 NANOS1 ILDR2 ARPC1B NOVA2 PLXNC1 SULT4A1 KLF15 TMEM221 CPNE8 DNMT1 RPRM CFAP126 TVP23C LLGL2 SNAP91 LOC730098 GNLY DZIP1L CD151 ARHGAP5 SYNPO WDR47 CD47 EPB41 PAX9 MFGE8 ASCL1 PCDHB9 TRMT112 ATP1A1 SLC43A2 RSU1 CFD BPHL TNFRSF19 B3GALNT1 SNTG1 RASL10A BICDL1 HOXA1 DNMT3A SLC16A4 CCDC13 VASN ANKRD6 KIF18B F11R CBLB H6PD PNCK SP5 FRMPD3 AKR1C3 GRIA1 TCEAL2 EMX1 DPYSL5 DNAJC6 LYN IFIT5 HOXA3 FSD1L MAP6D1 EVA1A FLVCR2 MSN ABI2 ADGRE5 TMEM51 DNALI1 TSPAN2 RMI2 CLSTN2 RASSF9 THSD7A SPP1 FAM181B TWF2 ITGB8 FOXO3B SYNJ2BP STOM CDKN1A NRIP2 SLAIN1 LMO7 ANOS1 PABPC4 HIPK2 PDE2A TMEM67 DGKG TRAF3 THOC5 DNER SEC31A MRPL11 STOX2 TNFRSF25 SLC27A5 MAST3 HSPA4L MTSS2 CDK2AP1 TMEM35B HOXD9 PIGP MPP3 PLD2 UPK2 ASL GNG2 NKAIN4 ARHGEF4 TBC1D10A TYRO3 BRSK2 ZIC3 GRINA NPTXR C9orf40 G6PD PDPN RNF208 MTMR11 ITIH5 CCDC69 FOXQ1 FLI1 MEF2C MMD2 FASN ICOSLG RGS16 TMEM240 GNAZ MAP2 TDRD7 FYN ST3GAL1 COL8A1 AK3 PAX6 CDO1 CCDC40 POGLUT2 NR2F1 GSDME TMEM132A ANXA11 INTU FOXL2 MAP3K8 GDF1 DDR1 SERINC5 SLC19A3 AP3B2 ITGA5 ZBTB42 MTARC2 MEOX2 GLIS3 HAGHL PDE8B DISP3 NTNG1 ZMYND10 ZMYND11 AGTR2 HLA-DQA1 HOXC4 BPNT2 HK1 PON2 BGN PFN2 SLC7A1 CACNB3 BICDL2 CDH23 POLR3GL PRKAR1B CFAP96 ZBTB47 OMG P3H1 PTPRF C2orf72 AFF3 CCZ1B AHCYL2 INSM1 GAP43 LSP1 NRARP GLT8D2 CXCL14 NBDY SPRED2 SLC16A14 ALKAL2 ADHFE1 MBOAT1 PRSS23 LIMS1 TBC1D4 STC2 TMEM164 LYPD1 DPYD HOXA7 TMEM119 RNASE1 LPL DSE CELF2 HOXA11 VWCE NEIL2 MTARC1 NT5C3B EHD4 ZFHX4 TTC8 MMP19 APBB1 NIBAN2 ILF2 ATP23 ABCD3 BSG HACD3 PRCP FCGRT LTBR STK3 ITPK1 SLC22A4 CLIC1 SERPINH1 ELOVL2 EML1 DIRAS1 AQP4 TMEM121 MEIS1 CPNE1 POSTN CAV1 UGT8 EEPD1 STON2 CALCRL SHANK1 TPM1 PXDNL MARVELD1 PTX3 EFNA3 CALML4 HAP1 RBFOX1 SLC35F1 TFB1M SOCS1 NABP1 SHISA6 NACC2 TEPSIN CLBA1 CACYBP SOX1 ECE1 OPRL1 CHRD FRMD6 TACC3 SARDH MIOS COL6A3 CKB CFAP276 PKIB INPP1 TSPAN7 SBF1 PNMA1 HEY1 PLD1 OLFM4 TSC22D3 NLGN3 LGR4 TAF9B FGFRL1 SMIM10L2A FES CYP46A1 INKA2 MAPRE3 APOBEC3D CCDC80 FKBP7 ANO4 SMPD3 ATOH8 RNF207 USP54 GABRB3 DRC3 HABP4 AGPAT3 RAB34 BCL2L12 TMEM132B MYL12A LGALS1 WSB1 NID1 RGS5 CDIP1 DHCR7 NCS1 MLLT11 CTSK SPAG8 TNK2 COL2A1 WDR41 CRTAP MESP1 GPR153 SLC7A5 GABBR2 FBN2 TCIRG1 MMP17 NKAIN1 OSCP1 LZTS3 AK4 CADM1 SLC6A12 ACE BZW2 H4C8 ABCG1 ISM1 LIPE PTPRM ASRGL1 ZNF536 B4GALT3 CACNG4 LOXL2 PHLDB1 SOD3 C1orf115 LRRC10B PLEKHH2 DPEP1 GATM SECTM1 RRAGD XKR8 MFSD6 INSYN2A PLK2 KAZN DENND10 TRAF5 AKT1S1 PPM1J RRM2B SHC3 GMDS SKIL EFCC1 ENHO ZWINT DNAAF11 GREM1 TBC1D30 TNFRSF12A KIAA1549 ZNRF3 FBXO2 FSCN2 SEMA5A COTL1 NKG7 ZBTB18 STC1 LRRC8B DEPDC7 SLC7A10 RAB13 OSR2 GSTM1 ZFP36L2 SPATA18 TOX3 RAC3 MFSD2A WASF3 FAM171A2 FCGR2A FBXL16 CLASP2 ARHGAP42 DYRK3 S100A4 PPP1R1B PCDH18 ARHGEF9 AGTRAP IL13RA1 SSH3 FN1 CLU SPARC DBI MEI1 ENAH TRIM71 FGF12 ATF5 LGALS8 PTPRZ1 EMID1 COBL NIPAL2 ADAM23 IFI16 RAI2 DNAJB2 ROPN1L NAGLU ADGRA2 FADS2 CCDC88C CPED1 RCN3 CCNL1 CTSF RAB9A ABCA5 HLX ETS1 E2F2 GRIN2D ZNF680 AGAP2 ZDHHC22 TMEM106A FN3K MDFIC GPR132 SLC6A1 CRIP2 GSG1L NECTIN3 PLCH1 WNT7B TDG GRM3 HOXD3 XKR4 CLCN3 KIFC2 WWP2 HOXD10 SLC18A2 ADD2 DAG1 TLCD1 CIMAP1B SSH2 CHKA ANGPTL2 RTN3 SP140L KIF9 POU3F3 TNIK NLRP1 HOXA13 ZDHHC9 S100A11 GNAO1 UNC5A C6orf52 MCM5 VIPR2 CTSS FHL1 SLFN11 RFLNB MORC4 SCG3 SYT9 KIF1B DNAAF4 EPN2 MAPK12 FUCA1 RAD51 PEA15 HAS3 PSAT1 PCDH10 KCNG1 ROBO3 MLF1 USP46 SRRM3 EPDR1 SLC25A12 PAX3 TRABD2A FKBP1B RAB9B HEBP2 SNTB2 CHRNA3 BMERB1 TLNRD1 SPTLC3 NRSN2 CADPS CALHM2 SHISAL1 BMP7 GLDC HOXC5 FOXL2NB A1BG RNF43 SIAE SNAP25 FAM20A FLRT2 PDGFD PAPLN NPAS3 AGPAT5 PLPPR3 CNN2 METAP1D ADCY2 TMEM200C GTPBP2 MMRN2 SFXN3 HSD17B11 ENG SLC38A5 LMO3 CASP7 GRIK1 GALE SIX1 FLII NRM C14orf132 CD38 TRIM2 ATP10D MAD2L2 SEC24D IDNK OLFML2B GPHN CAP2 ABHD14A CABIN1 BDH2 DEF6 EPHA3 HOXC9 ENKD1 ANXA7 ACAT1 PDE3A PYGB SLC16A2 SREBF2 JAKMIP1 SH3D19 RFX3 SYN2 JUP BLMH FOXM1 MAEL RAB11FIP3 IGF2BP3 DENND2A MORN2 MX2 PTPN3 PLD6 TMEM59L APBA2 ACSS1 SYT1 RFX2 FANK1 OGN ASTN1 ZBTB46 PRRT4 APOC2 KIF21A TOM1L1 VARS2 NOS1 SLC45A4 RELN PPP2R5B IQCE PRRT2 APLP2 EMCN CFL2 HOPX FAM184A TNS1 SGCE THY1 RPS6KA4 PAX7 DUSP10 CRLS1 AGRN HRH3 MGAT5B CHD5 KLHL8 EMILIN1 TMEM54 BAIAP3 SGK1 VSTM2L FABP7 SLC10A4 PTHLH RIN3 RAP1GAP TM4SF1 B3GAT1 SRGAP3 PRDM12 SNAP23 BCR PIDD1 GSX1 VTA1 GXYLT1 PAPOLG GADD45A ARC RIC3 BET1L LRRC75A NIPAL3 ITSN2 HTR2A TDRKH PHLDB3 CIAO2A KIF1A CASP4 RARB SOX2 HEY2 CRIP1 HSD17B12 ACSL3 PLEKHO2 PIAS3 TRABD2B SGSM2 MMP9 CRYL1 IFT81 FDXR ZFP36L1 NFATC4 NCALD EPHB6 NR4A2 SNCB TMEM204 ERICH2 NDEL1 PLCE1 SGCB AOC3 PLVAP OLIG2 SLC1A3 F12 CANX VCAM1 SULT1E1 HOXB4 KLHL2 RPS10-NUDT3 CERS4 CHSY3 IGSF21 HES5 ALDH4A1 PPFIA4 CRTAC1 TMBIM1 TSPAN6 NOTCH1 HOXB5 HMGCS1 RALGPS1 RAB39B SNURF SAMTOR PGM1 GINS2 NRCAM TOP6BL PITPNM3 RIT2 LAMP5 RAP1GDS1 DLX6 FAM167A PROCR CFAP90 CYYR1 TRMT9B NGEF MAMDC4 PLAC9 PIK3IP1 APOL3 DNAJB5 FOXJ1 CELSR2 MBLAC2 EPB41L4A ABR NEU1 EEF1A2 ATP2B3 SPNS2 CCNYL1 LOX BNIP3 NRG2 CRIP3 PXYLP1 PEAR1 AMPD2 PLD5 ATL1 LMX1B CACNB2 SYNDIG1 ZMYM2 TES NFATC3 EDNRA SDC1 SYNE2 DNAAF9 LYPD6 ABCA1 FKBP5 SLC24A3 JPH3 TK1 DOK4 BMP3 LIPG FAS CSPG5 ADAMTSL1 MCRIP2 MSI2 WSCD1 GALNT14 TRIM36 CPPED1 TNFRSF1A RNF24 COL8A2 TMEM200A DLX5 CRB1 PPM1L LDB2 SOX3 VWA5B2 CHRAC1 CHRNA4 ABCA6 CDK3 ANXA1 LRRC3B RIBC1 EMP1 PTF1A S100A6 PRXL2A HAUS4 SERP2 RIPOR2 SDK1 GLYCTK GBX2 STMN2 FAM199X SHROOM4 B3GAT2 CDHR3 ARHGDIB MGP HID1 NOXA1 CIPC HOXB3 DNAH14 ZNF561 DUSP7 PCK2 LIN7B SLC38A11 AFAP1L2 FDFT1 WDR17 WNT6 LXN TMEM214 MYO1D NOTUM CFAP65 DPYSL2 PAH TTYH1 HOXB6 GYPC CCDC149 SYT11 MATN2 MARCHF1 NR4A3 NICOL1 ADAM15 ATP6V0E2 JAKMIP2 ARNT2 FNDC4 VAV2 TFPI LRRC73 CYP2E1 MGAT3 CHRNB1 ANKRD18A COL9A2 REEP2 MDH1B KCNH3 PDZRN4 TXNDC5 WNK4 MLXIPL KCNG2 CREB3L2 KCNC1 ATP11A DNAJC22 SCAMP5 PCNA LMO1 TUBB3 CACNA1E RFX4 FUNDC1 CYP51A1 CDK5R1 SCD MOK ABCA2 FBXO44 FAAH LMNA ADAMTS8 NID2 SOX8 SOSTDC1 LRP2 MYLK SLC39A6 TUBB2A ST8SIA5 LNX2 LPIN2 AHCY OTULINL PLCB2 FAM135A TMOD1 ZIC1 NCAN UBD SLC25A42 EVA1B ACBD5 NTRK2 PKN2 EPHX1 SEZ6L SREBF1 ZDHHC8 LRRC7 IRX1 DCLK2 SOWAHA REXO2 OTUD7A
Column: CJP2-8-217-s003.xlsx-Sign_Genes_P0_05_F1_5_I5-List_of_of_Ensembl_ID_with_correspond_fold-changes_between_the_two_conditions_CNS_BCOR-ITD_versus_BCOR-ITD_sarcomas
Caption: the 33 Hox genes found in the 100 top listed DEGs (supplementary material, Table **S6**)  Table S5. Analysis of the DEGs between CNS BCOR‐ITD and BCOR‐ITD sarcomas  Click here for additional data file

Genes (1947): DKK3 SPRED2 FRRS1L GAREM1 TEX9 ZIC5 SLC29A4 ASS1 ASF1B NDEL1 ST3GAL1 SORBS3 PROCR GLMP ATL1 OSBPL9 EXT1 GABRB3 BAIAP3 PPP1CB SLC25A12 MSI1 STX1A CALML4 SGCE LRRC75A SHC3 ZBTB46 CNPY1 NCS1 BTN3A1 ATP1A2 DUSP10 FAM184A HOXD8 HOXA13 RAB4B SLFN13 TDRKH HIP1R GADD45A ERAP1 GMDS TRIM38 CDHR3 TMSB15A RAB9A CSGALNACT1 SLC18B1 CERS4 GRIN2A NID2 LAMB2 CYFIP2 MFAP2 CHSY3 SRRM3 ABCC8 ARHGAP42 MARK1 HACD3 GPX8 SSBP2 FBXL16 UHRF1 COL8A1 NPR1 APOL4 GLI1 NIPAL2 SPRN SLC35G2 ZMYM2 COL8A2 C9orf72 CFAP96 LUM CHRM3 TMEM200C KLHL42 NAV2 EPHB6 B3GAT2 EPHB1 RAP1GAP MFSD6 NKX2-2 SIAE C6orf52 LMO3 GLIS3 GRID2 ST8SIA4 SLIT3 MYH9 GPM6A LAMA5 TMEM109 GLB1L2 GLYCTK EEPD1 FGFRL1 GABARAPL1 TUBB2A RAMP1 ANXA11 POU3F2 YIPF2 ALDH5A1 RNASE1 S100A11 SLC24A3 PITPNA GRIK3 COL6A3 ANO4 KIF18B EPHX1 MOXD1 MPEG1 CPXM1 DLX6 SLC49A4 RNF43 APOBEC3G VSTM2L LPL CMPK1 ANXA4 NAB2 STON2 HYDIN CELSR1 SAMTOR SYT9 CASZ1 GRIN2D SPNS2 PRTFDC1 COL1A2 NNAT CTBS FOXL2 CLIC1 CCL14 TMEM200A CAVIN3 CPNE1 EPN2 HIGD1B PPP1R1A PNMA8A NR4A3 C8orf82 RASGEF1C TCEAL2 RNF38 CHPT1 A1BG FOXM1 GSTM1 NFIB EVA1B ICAM2 BCAN SEC11A SLC41A1 TRAF5 OTULINL SOX9 MAP1B PPFIBP2 KIF5C CRISPLD2 NCBP2 TEPSIN SAV1 GCNT2 ZNF292 PTPN3 FKBP10 TMEM170B KIAA1549L HAP1 DDX25 MIOS RASGRF1 GPT2 H2AC20 DNAAF9 GCA ENTPD3 MAP2 RAB13 ATP2B2 CA10 RGS2 MXRA8 PIK3IP1 TRABD2B RAB31 CTDSP2 POLR3G CDIP1 SORCS2 RAB36 NAT16 CLEC3B TP73 SYNE2 EMP1 MAGT1 CD55 CKB ZMYND11 PARD6A MLC1 OSCP1 SH3D19 RRM2 PRICKLE2 GPRASP1 MMP25 STMN2 CHRNE IQGAP1 RASL11B FAM167B OLFML1 ACSF2 TRIM65 NIPAL3 USP43 PAAF1 ST6GALNAC5 NEK6 EDNRA BYSL ATP2B3 MEOX2 FOXJ1 WSCD1 NTN1 TNS1 ADCYAP1R1 TEAD2 NOS1 ADHFE1 C18orf32 HES4 REC8 FLII ELOVL2 HOXA6 EEF1A2 LXN HOXA3 SIX4 FAM20A SF3B3 CACNB2 AFMID SDK1 TTC9 NAGLU CDC42EP5 ADCY8 CADPS SPTAN1 TBC1D30 RPRM HOXC12 MEIS1 DPEP1 LRRN1 CAV1 BRINP3 DOCK5 UPK2 GNG7 RAB34 CSMD2 SPRY1 APOBEC3D RPL22L1 APBB1 DOCK10 CEBPG TPM1 STK3 C1orf115 FOXP4 NME5 CDR2 ARL6IP5 ST3GAL5 FBLIM1 CHRNA3 LRRC8B CBLN1 DNAJC5G RIBC1 CLU CNTFR NPAS2 DNER SRCIN1 LRRC4B FAM187A NECTIN3 SNAP91 TSC22D3 HES6 GNG4 PPP1R16A METRN TMEM67 TMEM68 ENTPD7 CCNO RTN4 IFT81 CSMD1 ZFP36L1 TXNDC5 PM20D2 TRIM34 PRMT8 RAB18 SHROOM4 CXXC4 CIMAP1B RRAGD AGAP2 VGF DPYSL5 TRIM54 TFB1M HAPLN2 ITGA3 BLMH BEND7 TFAP2E KIF9 DDX10 TMEM54 HAND2 HOXC8 LIPG TMEM204 LLGL2 MAMDC4 CEP152 SULT4A1 BTBD19 PCDH10 GOLPH3 RCN1 SARAF GMPR NT5M ADGRA2 PHLDB1 TLL2 DOK4 RFX3 GPC1 TMEM100 TXNIP MLLT11 KIAA1549 STOX2 CCDC24 CAPN6 F12 HOXB6 CRIP2 PBX2 MUC1 SYN2 DPYSL4 EDN1 HOXD3 C19orf81 NUP93 USP46 NT5C3B ATOH8 SPP1 SP5 DUSP8 NTM PRRT4 SCRN1 SHKBP1 BET1L HOXA7 P3H1 RARB SLC45A4 HSD17B11 PALD1 CYP3A5 TNIP2 FLRT2 DAG1 KIF26B PCDHB9 LRRC73 PTF1A MAD2L2 ZNF785 KANK2 CIPC DIPK1C USP54 CANT1 NHLRC4 RBM24 MMP17 AP3B2 NABP1 CTSF FMOD RHBDL3 CASP7 DGKG CTSK TSPAN6 EFNA3 SOX3 IL33 PPIL6 RIN3 ACE TBC1D10A FBN1 SLC7A11 SYT7 CDK2AP1 PDGFB DNAH11 FST NCAN MMP19 PERP BPNT2 PCGF2 ZNF536 PODXL2 KIF1B MATCAP2 DNMT1 CENPW ZNF487 SVIP PDE8B TLCD1 HOXA9 EFCAB7 AMPD2 BICDL2 MORC4 NGEF SBF1 GLT8D2 GPRC5B BDH2 CYBA LRRC10B POSTN C2CD2 CBARP SKAP2 ZNF680 DRAXIN CIB2 FUNDC2 GYS1 GYPC SYNDIG1 SIPA1L1 SVEP1 EPB41L4A RADIL FDXR ASCL1 IGFBPL1 AOC3 CCS HSD17B12 CRLS1 APLN CAP2 PLCH1 NRCAM IFIT5 TIMP1 TTC8 PIERCE1 DYNC2I2 PCDH15 CXXC5 LOX SORCS3 PLXNC1 ADAT3 DAB2 DNAH14 E2F2 SERPINB1 DRC9 PAQR6 COL16A1 ITGB8 TRIP10 SNAP23 GKAP1 PXDNL CELF2 MYO1D KCTD1 DENND6B NKAIN4 ZIC3 PCDH20 HLTF PAQR4 HMGN3 LYPD1 GIMAP4 ITPK1 BEGAIN SNRPB NHERF1 C1orf94 DCUN1D4 KIF20A KLF5 ADAM15 MGP PDCD4 ELN RGMA TPRN CERS1 PAPLN HAS3 MTSS1 CYP51A1 DACH1 MLXIPL SLC39A6 PRR16 LTBR TACC2 IRX1 ELAVL3 RIT2 SHISAL1 RASSF2 SLC38A5 CYGB IGF2BP3 CRTAC1 SCARB2 MAML2 EMILIN1 MAOB FGL2 IFITM3 POLR3GL MCM3 MBOAT1 LNX2 DBNDD2 RMI2 GINS2 MCM5 CDC42EP4 RFX7 TMEM106A LIN7B LGALS8 MLF1 AKT1S1 CYP1B1 DPP7 DNAAF4 COTL1 SEC24D CNPY4 PABPC4 PEA15 EPDR1 GALNT2 HEBP2 FOXL2NB DEPDC7 FANCA KLF15 RNF208 CCDC74A GRB14 SOCS1 FES MRPL11 TBX2 TMEM119 MACROH2A2 DUSP9 KIAA0408 SLC38A3 LGI1 PCMT1 CFAP276 IQGAP3 GSX1 ORAI1 IFI16 INSM1 PPFIA4 ACSS2 MYBL2 MOK P4HTM AHCYL2 JAKMIP1 MFAP4 FRRS1 FNBP1L ZBTB18 FSCN2 ZHX1 RASSF9 SHISA6 TMTC1 DYSF TRPC1 TACC3 EPB41L5 SC5D LRRC49 GREM1 C14orf132 CD47 TIAM1 MEF2C CRIP1 RBFOX2 ARHGAP5 PAX9 PAX7 SLC43A2 ABCD3 SERP2 MYADM ETNPPL TRIM71 DYNLRB2 POLR1H TIMP3 PCLAF TMEM74B PHETA2 PCP4 CCNL1 ADAT1 C1QTNF1 SALL3 LIMS1 BICDL1 DRC3 CREB3L2 RAB3IP MACIR VARS2 RAC2 GLDC CIMAP3 ITIH5 NLGN3 GPHN RPS10-NUDT3 KIRREL2 PNMA1 PIDD1 PLD5 ADAMTS8 WIPF1 FAM181B C3orf70 DCLK1 THRA GPER1 MGST1 DPP9 NTSR1 GRIA3 NCAM1 ABCA5 CHRAC1 APBA2 DNASE1L3 PDE2A CTSV NET1 SYT12 OTUD7A ABLIM2 PTPRN2 EMX1 BCAS4 NACC2 WDR83OS INKA2 BEX4 SOX6 ADCY2 ODAD2 KCND3 LPIN2 NKG7 PRDM8 HOXC4 HINT3 APOL3 FBXL7 HOXA4 PCK2 GLIPR1 DYRK3 ENHO ABAT CTDSP1 ABCA1 KCNA1 SP140L MGAT3 PSD3 NDRG4 CACNG4 SH3GL3 TCOF1 RSU1 TRIL ATP1A1 SMTN IFI30 SGTB GPSM3 CBLN4 CANX BCL2L12 XAF1 ERICH2 VIPR2 NODAL GNLY RCN3 FLVCR2 WSB2 IPO4 GSN L3MBTL3 HLA-DQB1 CHRNA4 RPRML TRMT9B SLC47A1 ADAMTSL1 ZDHHC8 MIMS2 SNTG1 METAP1D DUS3L AKR1C3 ROBO2 NOTCH1 COBL RIPOR2 MDFIC COL4A5 CABIN1 CLASP2 RPS6KA4 SLC6A12 B3GAT1 ATP2A3 SIX1 NUDT14 SRSF12 BEAN1 BCAT2 PHYHIPL HLA-DQA1 PSD RASGEF1A NPM1 SYNGR1 SLC38A11 SERPINH1 ANPEP NLRP1 TRANK1 MYD88 DPYD TMEM39A BCL2 TRIM9 DAAM1 MYRIP CNN2 LGALS1 TTYH1 CCZ1B SOX21 OAF FLI1 IDNK RBM7 PRRT2 DENND10 HOXC10 KCNC1 PDGFRL SNAP25 CDK5R1 GAS6 NREP INSYN1 F11R FOXF2 MAPK11 ST8SIA5 EVA1C SFXN3 ARHGAP18 OLIG2 FAM171A2 HAUS4 FASN HSPA4L NADK2 RAMP3 RAC3 SLC7A1 PRNP INPP1 CORO1C SLC16A2 MEI1 GRIA1 OLFM1 UBD SLC4A4 RAP2A GPR132 TCIRG1 COBLL1 FAM174B HOXB9 LRRC7 BMP7 KCNN2 GYG2 ATP11A ENPP1 RAI2 ASL TDRD7 SPRY4 ID3 ATP23 TNIK CDKN1A PNPLA3 NXPE3 RHPN1 WNK4 AGTR2 PLEKHG5 SOSTDC1 ANKRD6 RPS17 FRMPD3 TES PNCK ITSN2 H2AC17 NELL1 RAB33A ACVR1 FGFBP3 PTPRM MINDY1 HLX MBIP PIGX WDR17 GTF2IRD2B ETNK2 CALHM2 CDH22 DGKE CD38 SPTBN2 RUNDC3A SECTM1 NPY SAMHD1 RGS20 SMARCD2 SERPINE2 CD151 SLC19A3 FUCA1 ASPN C15orf61 SEC11C DPP10 RBFOX1 TOX3 EEF1B2 PTPRZ1 CASP4 DTL CAMK2B PMM2 SYCE1 LIMA1 SCD5 DMBX1 RAB11FIP3 FAAH ACSS1 ALDH3A2 ADD2 HID1 FANK1 ZHX3 STING1 HOXA10 RBFOX3 PCDHGC5 ARHGEF9 TTLL4 PSAT1 MPP3 MAP3K8 DNAJB5 PPP2CB SHISA7 PCDHGC4 PDE4D IGSF21 DNAH9 MYL12A SLC7A5 FMN2 SERPINB6 DMD RNF212 LRP2 PXYLP1 NANOS1 HES3 PRICKLE4 ABI3BP CCDC80 KCTD13 RGS5 C1RL SPX SLC35F1 ADAM23 TMOD1 PON2 TOP6BL TUBB2B NLGN4X ZBTB47 DLG2 ABCG1 HNRNPA1L3 CENPM STC1 TMEM35B ZIC4 FBXO44 CHD5 PLD6 NDUFAF6 OSBPL1A ZBTB42 XKR4 LFNG LMO1 LY6H SERINC5 GPX4 ABCA6 ITFG2 SOX8 SOX2 LTBP4 CCDC40 NKD2 SYDE1 ALDH4A1 DEF6 POGLUT2 TNFRSF1A PITPNM3 C1R CFAP65 RAB27A C19orf25 C21orf91 GRIN2C TMEM132A ZNF697 ILF2 MYO1C NDP HS3ST2 PLSCR1 PIGP TUBA1A MT3 NICOL1 MTM1 BNIP3 PIGZ FAM131A LYZ WNT7B STAC2 RNF187 FAP SPAG8 VAV2 EPHB4 TMEM178B LSP1 CSRP1 EFR3B GALR1 MTSS2 RAP1GDS1 PWP2 CETN2 FBXO2 ANOS1 CYP2E1 DPY19L1 ARHGEF4 APLP1 ABI2 MAPK8IP2 KIF1A ANKS1B NSMF TINAGL1 DPP6 PIF1 DPT CCDC149 CRACR2B PIK3R2 LRRC3B LRIG3 ANGPTL2 TSPAN7 NDST3 PPFIA2 EPHA3 WSB1 SULF1 IMPA2 THSD7A RABEP2 MAEL WNT4 ARC KIFC2 FKRP DHX15 PAQR8 VCAM1 IQCE NRM COL15A1 NRXN3 FCGRT MTURN MSI2 RIC3 TMTC2 LAMP5 SCOC OLFM4 SULT1A1 PCDHGA6 GJA5 TPGS1 MX2 EPHA5 FGF11 PLAUR HOXB3 TMEM168 TRABD2A HTR2C C9orf40 PLEKHO2 BTG3 CDK3 APOL1 NRARP LOXL2 SUN2 CADM1 RGS12 PTPRF TFPI DNMT3A CLCN2 TMEM121 FBLN5 PLVAP TBX18 DCTN4 LINGO1 PFKP FAM110A C6orf118 HOXB8 NCOR2 TSPAN2 SMPD3 COL9A2 FBXO41 KIF3A JUP FRMD6 LAMA4 PFN2 GRM3 NPDC1 HGFAC PAH CACNA1E PHF10 ADAMTS10 ABCG2 TVP23C MFGE8 CHRD HIP1 COLGALT2 CCNYL1 SPA17 TAMALIN SPOCK2 RAB9B NFATC2IP SREBF1 P2RX2 GPRIN1 SRGAP3 NDRG2 LHX4 GALNT16 TMEM255A ZNRF3 S1PR2 MASP1 ADI1 FAM169A SGSM2 G6PD ANXA2 PLPP4 MMRN2 CCDC85C RHPN2 TRIM36 HOXB4 RHOG MME IGF2BP1 B4GALNT1 WASF3 RRM2B SOX5 TMBIM1 ADGRA3 FADS2 KLHL25 ARPC1B B4GALT1 FHOD1 PCBP3 CES3 RTKN INSIG1 SLC25A29 PLAC9 EPB41L2 FCGR2A MESP1 HOXA11 SLFN11 CCDC69 SCG3 CDC42EP3 NKX6-2 ENG ACAT1 TGFB1I1 SORBS1 TMCC2 TLE2 FAM153A TWF2 COL5A2 PRR7 MCRIP2 GNAO1 TP53INP1 NKAIN1 MDH1B TRIM2 RFX2 PNMA2 RFLNB CYB561 CYP2D6 AK4 DISP3 TLNRD1 HRH3 LIPE PCGF1 GXYLT1 FAM135B GRWD1 FEZ1 BCAR3 TRAF3 STC2 CLEC4F PAPSS1 KCNJ4 GCSH WNK2 CHL1 CHKA SPIRE1 BICC1 HMCES CNIH2 PLTP TNFRSF12A IL17D SYT4 CIAO2A SYBU TMTC4 DCN DZIP1L PLS3 SLC16A14 TK1 PFN1 FAM135A SPTLC3 FN3K WIPI1 BMERB1 EHD2 MAP6 CPNE8 ESYT1 LCA5 PRSS12 TMEM38A MBLAC2 NHSL1 DHCR7 MBNL1 TRMT112 GDF1 PIAS3 SULT1E1 LGR4 HMGCR GALNT14 ABCA2 CFL2 MMP9 MDM2 GALNTL6 STK33 HELLS ATP6V0A1 SYT1 SYNGR2 SLC16A4 ABR HOXD9 AQP4 JAKMIP2 ZNF207 KCNQ3 STAT6 TMEM132B FLRT1 FSD1L CACYBP OGN NEIL2 THY1 PALM2AKAP2 LRRN2 RNF24 FGF12 LRP4 PPM1J MAPK8IP1 B3GNT2 RGS16 HTR2A WDR41 CFD ZWINT ETS1 FKBP1B CCDC13 GSG1L SEC31A PLCE1 EBF1 SNAI2 TNFAIP8 RAB6B SYNPR FN1 HMGCS1 MARVELD1 ETHE1 NPAS1 SLC4A3 PCGF5 NFKBIZ NCOA1 SEC61A2 FOXO3B FADS1 POU2AF3 SYT3 KLF13 DBI KLHL8 PLCB2 ARHGEF37 C1QL4 AGPAT3 ARID5B GALNT11 ADGRA1 B3GALNT1 NCALD IL17RB PAX6 HOXA2 DNAJB2 CTNND2 FGF3 HOXC13 FUNDC1 SOWAHA OMG ISM1 OPRL1 CLDN1 HEY2 NFATC4 NIBAN1 MTMR11 VWCE HTRA1 LAMC1 GBX2 COL3A1 RAI14 SGCB HOXD11 SOX13 MMD2 PRDM12 CYYR1 KLC1 NTNG1 ADAMTS3 NOTUM RASL10A APLP2 GABRA5 CAMK2N2 C1orf122 FBN2 OLIG1 PRXL2A TMEM214 AHR ILDR2 BEX1 MAPT FNDC4 ARHGAP12 OLFML2B PDLIM1 ABHD12 ARK2C TMEM164 HIGD1A DNAAF11 WNT6 GGT7 GOLM1 NR2F1 CTSH BZW2 NIBAN2 ZMYND10 SHOX2 TPPP CTDSPL INSYN2A MFSD2A PCOLCE KAZN GLRX2 PAPOLG GRAMD4 TM4SF1 ZFHX4 EVA1A ENO2 MRPS24 KCNQ2 IRF7 TMEM221 CRYL1 EPB41 PDZD4 CORO2B ITGA6 PHACTR3 SUSD4 PTPN13 PEG3 JPH3 PLEKHA5 GNAZ FZD10 EFEMP2 HOXC9 EIF4EBP3 REXO2 IQCK SYT17 AGPAT5 CRB1 KLF2 E2F5 PKN2 SALL2 GADD45G LDB2 KLHL2 GPR153 LMCD1 KCNG2 KNDC1 OSR2 BEND4 SLC22A4 SLC1A3 FAM199X HK1 GRAMD1C H4C8 ACOT7 KCNG1 NRG2 PARVA RAD51 CRMP1 TMEM59L PDLIM3 PLD1 ZNF219 ACHE IL17RD IFT88 NDUFS6 TM7SF2 HAUS7 LMX1B FAM221A SLC38A1 SNCB TMEM240 HOXA1 RNF11 CABP1 ROBO3 INTU FURIN BPHL SHH FCGBP OSBP2 SYNPO KAT2B GFAP NAGS HEPH PDIA2 TNFRSF25 PAK5 ROPN1L GALE SEZ6L SNTB2 JAM3 SLC7A10 CFH SPINK8 DR1 MAOA NKAIN3 ITGA5 COL2A1 TNFRSF19 TOM1L1 APOBEC3C NR4A2 ZDHHC9 CTF1 SREBF2 IFITM2 BRSK2 IL13RA1 NOXA1 GRINA IQSEC1 ACTA2 CASP8 CA13 RYR3 FAS PLD2 NFATC3 GJA4 RUNX2 GNG2 SLC10A4 NID1 DLX5 SNAI1 DEPTOR MAPRE3 SEMA7A CSPG5 SEMA5A CACNB3 TWIST2 ICA1L CADM4 UST CTSS PCNA ZFP36L2 SEMA6D UBTD1 NOVA2 SLC37A3 COL6A2 VKORC1 EFHD1 ZSCAN2 LAMA1 PPM1L PCDHGC3 ZFYVE21 DPYSL2 SLC10A3 PROM1 DNAJC22 ABHD14A SLC7A8 TTYH2 CXCL14 LMO7 CALCRL FAM219A GPR37 CPPED1 FKBP5 ADGRB2 PRCP DIRAS1 ACBD5 FZD4 SOD3 TRIP6 WWP2 MSN ICOSLG ENPP2 MSMO1 SLC6A1 SNN KIF3B CYP46A1 DDR1 AGRN DENND2A KCNH2 SLC25A18 RIMS4 CNMD WDR12 SFI1 ZDHHC23 UGT8 FDFT1 ALKAL2 SLC35D1 NPAS3 SPACA9 PHLDB2 NRSN2 EML1 SLC25A33 ACSL3 PAPSS2 ENAH MAP6D1 REEP2 CLIP2 GPX7 SLC27A5 MAN1A1 EMID1 MXRA5 CPLX2 NRG3 PGM1 AHI1 HOXB5 MORN2 FKBP7 KISS1R C2orf72 KIF21A PRSS23 HOXA5 HS3ST3A1 WDR47 ZNF561 ARHGDIB PPP1R1B NRIP2 ARSD GAP43 HOXD10 SCAMP5 CLCN3 APOC2 SKIL VCL CCDC88C CD52 AMMECR1 ANXA1 BBC3 CHDH ALDH1A3 MCIDAS HOXC6 ID4 SPATA18 DIPK1A AQP1 KCNIP1 PDPN S100A4 CLSTN2 AFAP1L2 CHRNB1 HOXD4 AMER2 PCSK4 PLXNB2 HEPACAM RALGPS1 FAM131B CPNE2 SLC25A4 PTHLH CFAP90 SLC4A11 ARHGEF19 COL6A1 IGSF3 PLK2 PKIB COL25A1 CLSPN TMEM51 GTPBP2 IGSF11 HOPX VRK2 ASTN1 ATP10D ITM2C MECOM CRTAP ERP27 SVIL FAM167A STUM PDGFD ADGRV1 GPC6 STOM DUSP7 SSH3 ZIC2 WRAP73 DNALI1 GSDME LRP8 ZSCAN1 ABCA3 DNAJC6 GIMAP5 PIK3R3 EFCC1 CELSR2 KLHDC9 AFDN TNK2 BGN THBS1 FOXQ1 TAF9B AIFM2 PDZRN4 HOXB2 GPM6B CPED1 ENTREP1 PHLDB3 PAX1 CDC26 ASRGL1 POU2F1 DCLK2 VASN ZDHHC22 NEU1 TRIM67 AKR1A1 PLEKHH2 DNASE2 ENKD1 DDAH1 SCN4B HIPK2 HAGHL SPIN4 RYR2 CLMB TGFBR2 MAPK12 ZSWIM4 SP100 CSRNP3 EHD4 SLC25A48 CDH23 BSG SCHIP1 VWA5B2 PRKAR1B MYLK SHANK1 HCLS1 HOXB7 TCF24 AHCY GDF10 PKIA TBC1D4 DSE PLXNB1 EBF4 SLC1A2 PTCHD1 CBX6 MEGF10 PAX3 SLC5A6 SGK1 THOC5 HES5 FHL1 CDCA8 SEMA5B RTN3 SARDH SSH2 PEAR1 NEUROG2 AGTRAP ZNF804A UNC5A SLC25A42 AK3 MAST3 SMAD6 SESN2 POU3F3 AFF3 RNF207 ASPNAT STK17B ZDHHC3 TDG CENPV ARNT2 CDO1 GAS7 RFX4 CRIP3 EDNRB PCCB DYNLT2B SHC1 RAB40B RAB39B GABBR2 CDH6 CLBA1 HOXC11 BCR TRIM47 COL1A1 BMP3 LYN HEY1 KCNH3 PDE3A PYGB MGAT5B NTS DIO3 VTA1 LRRC20 C3 CACNA1D ATF5 HLF SP9 ATP1B2 IFRD2 ECE1 GBE1 FABP7 DBNDD1 HABP4 ZCCHC12 TMEM45A ZBTB4 LYPD6 GAD1 SCD ANKRD18A H6PD CYB561A3 SHANK2 PCDH18 RELN H2BC12 TYRO3 PC ZIC1 PITPNM1 ANXA7 GPSM2 IQGAP2 EMCN NPTXR SYT11 PALM XKR8 PPP2R5B PRICKLE1 SPARC SOX1 CPLX1 CFAP184 SLAIN1 SLC18A2 B4GALNT4 ATP6V0E2 GRIK1 DTX1 HIBADH RNF182 SDC1 TUB CFAP126 HOXC5 CDK5R2 CBLB GATA3 FYN TOP1MT B4GALT3 PTX3 LMNA B4GALT6 COMP NTRK2 SYNJ2BP MATN2 GATM KCNA6 S100A6
Column: CJP2-8-217-s003.xlsx-Sign_Genes_P0_05_F1_5_I5-Unnamed_1

Paper: PMC8977275 (part 2 of 2)
